Source: Rummagene, which extracts columns of genes from supplementary tables. Genes are given as human symbols even where the study used another organism, and not in the table's order.

Genes (11): GRIN3B, ZAN, SCRN3, COL4A3, COL4A4, PGPEP1L, ZNF880, OR51F1, MS4A14, KRT24, TSPAN10
Column: 12864_2025_11466_MOESM2_ESM.docx-0-Gene

Paper: PMC11963644
